Source: Rummagene, which extracts columns of genes from supplementary tables. Genes are given as human symbols even where the study used another organism, and not in the table's order.

Genes (686): HAS2 XIRP2 TSPAN5 LASP1 HK1 EXTL1 SLC30A2 CALD1 PCSK6 ANO7 OTUB1 NYAP1 LRRC8A TIFA AZGP1 SNRNP35 POU2F1 CPQ SLC35C1 TTC7B AFF4 PXDN POLA2 TBCD TLE1 ORC3 NPAS1 IQSEC1 DIDO1 NELFA LRSAM1 A3GALT2 RUFY3 PSME4 PTPRG TG NUBP1 ZDHHC19 MAPK6 NUBPL KATNIP SLC8B1 SBNO1 KCNK5 KCNQ1 POU2F2 ARHGEF17 ARK2N TIAM2 CHTF8 LZIC TPO SETD2 NFIX SNN FAM120B MDM2 ERC1 BOD1 RPH3AL RFT1 ME3 ATXN2 MATN1 TMCO6 XRCC1 RCAN3 CD36 DDX6 GSPT1 COMMD9 ZBTB18 DCAF12 HINT1 PCNT PPRC1 ZSWIM8 ZDHHC14 SLC1A7 CDC42BPB ZBTB46 APH1B LTBP3 GRIK4 C12orf75 SUSD5 CIC AUTS2 PALLD SQSTM1 SYNCRIP FRMD4B MEGF11 BOK CALN1 TTLL11 UBE2V2 PHYHD1 CDKN2AIP FIS1 NTNG2 CD59 TEF NCOR2 SRPK2 CA8 C19orf12 GLTP VGLL4 DAGLB RNASE8 FKBP9 COLGALT1 CHST15 ABCC1 ZBTB10 FOXD2 NAT10 IRX5 ZDHHC11 MOB3B LARP6 MRC2 SMPDL3B FBXO2 APOL3 XRCC3 TCF3 ZNF653 ZNF236 ALDH3B2 CAMTA1 GRK5 MACROD2 LRP3 DERL3 DHX36 ANXA11 ORAI3 PLEKHG7 FBLN2 CIB1 PDGFC COL11A2 MTA1 TMEM240 STK39 PARP12 MRAS SHMT2 CLMP RUNX2 ARHGEF19 THNSL1 LYRM2 RSU1 ZNF701 PPP1R14C SDK2 CIMAP1A BTG2 GLRX ZHX2 IRAK2 SLFNL1 DCAKD SMOC2 FAM151A CEACAM1 DGKB TPCN1 ATP2B4 IL6R ISLR ID4 SIK1 DNASE1L2 CPEB1 EPHB3 PRKCZ BCAR1 PRKCA SVIL HHAT ZBTB17 EP300 COL26A1 BPTF CLXN WNK2 TRARG1 MXRA7 BRICD5 ANKRD53 BCR AOPEP PTPRJ BRSK2 NCS1 BRD7 CYTL1 TUBD1 PIN1 FGFR3 DAPL1 LIMD1 ZNF536 PGPEP1L NTN1 TSN MED27 NKD2 CNST LHPP ACSL1 NACC2 NPBWR1 GAS7 TNS2 GNA11 BTBD6 NOC3L SYNE2 DENND3 NR1D2 SCARF1 COG1 NIBAN2 QPRT P3H2 ZNF827 CHD7 MYRF KREMEN1 TRERF1 PACSIN2 PDE7B CSMD1 WNT7B SYNM INPP5B PSAT1 LZTFL1 FBXO31 KIF26B IFFO1 HSPA5 TCF7L2 MAP4 UVRAG TMEM94 SLC39A14 TMEM120A GPT2 TNFRSF1A PLEKHG3 MYO18A ZMYM1 CXCR5 GRB10 MICAL3 SPDEF TRUB2 CTBP2 PIEZO1 APP YDJC RABGAP1 CLPTM1 MAGEF1 EDEM3 ACVR1B ZFHX3 DNLZ CD82 AEBP2 IHO1 ZNF557 SDC2 CLEC19A CYB5A CEP192 TMEM179 CTTN TCN2 UTS2 GLI2 ITSN1 TBX3 NCK2 P2RY1 OSBPL10 PCM1 NGEF SOX6 CNPY2 MAB21L4 RILPL2 SLC12A7 NAA60 ZNF430 DNAJC28 VAV2 LDLRAD4 SRSF3 THRB EMSY PDHB GFOD2 CLEC16A UBTD1 SLC38A7 UNC5C LRP6 SLC3A2 BMPR1A DCAF5 FGD2 CHADL HIVEP2 TRAF3IP2 SLC43A2 PPP1R13B MTRES1 UPF1 CRELD2 PPP1R12A NREP SNRPG SDS FZR1 RPS6KA2 SLC17A9 JDP2 LSP1 BBS9 BEGAIN TBL1XR1 CPT1C FBXO48 SUGCT CREB3L2 COL27A1 SCUBE1 TMEM213 PPP1R3C DUSP1 GPRC5C C11orf16 DSCAML1 REEP3 SLC27A4 RGS12 DCTD RYBP RNPEPL1 OSBPL5 IL17D MTUS2 GFRA2 GPS1 ZMYND8 MIA OPTC SQOR CDPF1 AURKA SEC14L1 BMS1 RASGRP2 CDK13 ADAMTSL2 TPM1 MRFAP1 ZFP64 ABTB2 IMP3 ZDHHC7 RAB28 CDK5R1 ERCC4 USP10 KAT2B HAUS8 PIGZ MYO1D CARD11 TRIML1 PROSER2 CCDC146 PMM1 RGS3 FNDC3B RHOD SCARF2 TUBGCP6 MYL12B SH3GL1 CPNE2 TSC2 DEAF1 MAST3 PLIN4 KAT6A STK32C CSPG5 HES1 YIF1B PTCH1 P4HA3 DCP2 IL13 MFSD8 BRD1 DIP2C PUM1 AGPAT4 PHRF1 DLX6 CUX2 UNC50 SLC66A1 ODAPH ISM1 POLD3 CDC14B MORC2 MYO15B SIM2 CDH17 SSBP3 RPTOR RPRD2 ATP2C2 MORN1 NUP62 MAD1L1 SLC36A1 FBLN7 CPPED1 TBC1D24 TRABD2B ADM SOCS7 ZNF385B SLC2A7 MYO7A TGFBR3 RCL1 SPSB1 ZFAND3 PPP2R5C DAPK2 SOX9 TOLLIP HDAC4 TRAM2 FAM178B ABCA2 SMIM21 BFSP1 TXNDC11 EPB41L1 LYL1 RAPH1 TNFRSF19 FOXL1 NFATC2 CHRAC1 PIK3C2A SLC28A1 OLFM1 GSE1 DISP3 RGS19 TSPAN17 EMP3 IYD PIK3R2 CUBN YTHDF2 SYCN E2F2 INSYN2A ANKH AHSA1 USP38 BCL2L1 STAT3 TMC6 COX16 C5orf24 SWI5 NTRK3 CLN8 TRAF1 GALNT2 TACC2 BANP MYEOV BRD3OS RNF38 KAT6B GJA3 KDM4B HSPA12A RAB7A CYP26B1 NPTN SHANK2 ROR2 LSM7 ALX4 KIF26A PDPN MRPL28 KLF3 SLMAP MAF SLC35A1 HCN4 TNFRSF8 SUFU RGS7 MTPAP DNAH17 SLC7A5 SNX22 SAFB2 IGSF9B TNS3 AMZ1 INSR ARHGEF3 PRSS27 TPCN2 GMPR NMS TBX5 MIS18A SEMA4B KAZN WDR20 ADAMTS18 PDZRN3 FAM222A NUMBL GRXCR1 LMAN2L CYTH1 SH3RF1 GFRA4 COG5 SLC35D4 PDE4B PRELID2 PMM2 CRCP SPOCK2 GNAL SUN2 ABR KLHDC4 RTL10 SSTR5 PPP6R3 HERC1 SLC2A1 GPR161 ASB13 C3orf18 COX14 UMODL1 TLR5 AFAP1 MICAL2 PSMD6 CDK5RAP2 SORL1 RIC8B FMOD CTDSPL2 PLXNA4 ZMIZ1 WDHD1 COL6A1 ARHGEF10 TMEM184B PPIF ICOS EIF1AD RORA BMP7 WSCD2 SLC29A1 TRPS1 UBASH3B MPND NFATC1 PC ANKRD11 PAFAH1B1 PHF2 CLIC4 TGFBR2 PFKFB3 LIF RNF112 ZC3HAV1 MKX BRF1 NUP93 TRH PLD1 AKNA BRAP USP46 MOGAT2 FZD2 FAM20B NEDD4 MYOM3 PSD4 ACOXL DRC8 C1orf198 TRMT2A LRRK1 SLC6A13 DCANP1 PDE12 KSR2 A1CF TMEM52 LCOR DCUN1D2 ADAMTS17 ING1 FAIM2 CHST3 IRF2BPL CDK2AP1 CBLB KCNK17 UBE2K VPS53 LUZP1 HIP1 TP53I13 SEPTIN10 TUBA1C PFKP IMPA1 NOSIP PCGF3 AXIN2 ZMIZ2 ZBTB16 IBTK MGA PTEN TTLL13 HDLBP MTUS1 RIMBP2 FOXO3 GPR176 SETD5 STARD13 RTN4 PBX3 RTL6 HNRNPM SEZ6L ARL4A GRID2IP DOK2 CACTIN APBB2 FBXL14 TNS1 HNRNPUL1 ALG1 GSTZ1 CCDC77 TTPAL
Column: 41467_2020_15020_MOESM3_ESM.xlsx-Archaic-derived-Unnamed_32
Caption: Next, using the chimpanzee samples, we were able to determine for **2**  Supplementary Data 2

Genes (691): IGSF9B CARD11 FAM151A ME3 COL27A1 FGD2 BCR SYNM UBE2K NCK2 TOR3A GRIK4 ARL4A GPR161 USP10 DRC8 CSMD1 ZNF701 MRPL28 PHRF1 SOX9 SMIM21 TSN CALD1 CCL24 GFRA2 ANKRD2 EEA1 ABR B3GALT1 MTUS2 SLC35A1 CIC PDE4D NCS1 CUBN BMPR1A PPIF SOX6 BANP ZBTB16 SLC1A7 SPMIP3 AKNA IQSEC1 RORA WDHD1 LMAN2L PHYHD1 SMYD3 CYTL1 SEZ6L LZIC TSPAN5 SUSD5 CLEC16A MRC2 PPP1R13B IVNS1ABP KIF26A APP TNFRSF17 TLR5 ANKRD11 ALG1 KIF26B VGLL4 ZBTB17 YTHDF2 PXDN LSP1 CALN1 EPHB3 TRH ZFHX3 LRRK1 DUSP1 RAB28 COL18A1 DCAKD OSBPL5 TCP11 PDZRN3 ARHGAP23 RNF38 TVP23A ZMYND8 YDJC RSRP1 PIEZO1 ATP2B4 NTN1 ATXN2 STARD13 HNRNPM GSAP PIK3C2A LRP6 ANXA11 LSM7 DCANP1 CYP26B1 BOK FAM120B ARHGEF3 SLC29A1 FAIM2 PDCL3 LIPG DOC2B PLEKHG6 ZSWIM8 DCP2 TMC6 ICOS ZDHHC7 CBLB TNS2 HDGFL2 SLC39A14 MCTP2 MAPK6 QPRT GAS7 ACSL1 SNX14 IL6R TRARG1 CDK13 PTPRJ FBXO48 KDM4B PTPRG ZNF507 BOD1 GAPDH PRSS27 TAF5 ARHGEF26 MDM2 SLC12A7 RFT1 DNAJC28 CEP192 ISM1 TTPAL APBB2 AZGP1 PPP1R12A HAS3 INSR MTPAP LRRC8A MYO15B CNOT1 NELFA TPCN1 TMEM184B CLXN SEMA4B TSPAN17 ENKUR HERC1 PC DNAH17 MAP4 AOPEP TRIML1 TMCO6 IRX6 PUM1 APOL3 UBE2V2 DIP2C CPEB1 TIAM2 PRELP SPMIP5 MPND PACSIN2 PIK3R2 ASB13 SMOC2 FRMD4B FAM163B SEC16A NTNG2 CHST3 SQSTM1 FGFR3 COX16 IPCEF1 MORN1 GLI2 RNPEPL1 NCCRP1 SLC35C1 RAPH1 ZBTB10 ELAVL3 CHADL TNFRSF8 DNAAF4 TBCD WDR20 MORC2 FIS1 RUNX3 POLD3 ZMYM1 GLRX CRIP2 RTL10 CPNE2 PDHB GPRC5C TPO SLC3A2 ABCG1 FMOD TUBA1C C11orf16 A1CF HINT1 SPDEF HIP1 FBXO2 CDH17 PHF2 NPTN ZBTB46 TRPS1 XKR8 EP300 CDK5R1 FBLN2 SLC6A13 SMAD6 LDLRAD4 COMMD9 NYAP1 MED27 SCARF1 ATXN1 AMZ1 CDPF1 HK1 SNX22 DCTD BMP7 TTLL11 USP46 ANKRD6 IMPA1 SEMA3C NGEF ZNF385D XRCC1 CD82 PTCH1 IYD SWI5 ETV1 RAP1GAP2 CLN8 NKD2 ZNF557 TMEM94 RPRD2 PPP1R14C TACC2 SLC35E4 SLC6A20 GPT2 ZNF430 DEAF1 PDGFC RABGAP1 GCOM1 SHMT2 IL17D CDK2AP1 RIMBP2 SH2B3 TXNDC15 ATP1A1 JMJD1C SRSF3 ARFGAP1 FAM180A BCAR1 ZNF827 SDK2 HSPA5 CDC42BPB ATP2C2 ANKH WSCD2 RGS3 TBC1D24 TBXA2R MACROD2 FSIP1 FOXO3 TRUB2 RHOD RSU1 TMEM263 DAPK2 HNRNPUL1 INTU PCNT WNT5B PPRC1 C12orf75 NACC2 PPP6R3 PRTG MEGF11 ZMYM2 ALDH3B2 PFKP ERC1 GSE1 SOCS3 HES1 LIMD1 FASN SUN2 COL11A2 SLC36A1 ABCC1 TRERF1 DIDO1 LTBP3 PLXNA4 SHANK2 RCAN3 KAZN BANF1 TANC1 CTDSPL2 CIMAP1A FAM178B RGS19 ISLR USP7 BRF1 MGAT4A IHO1 SGPP1 C14orf180 SDC2 NUP62 STK39 MAB21L4 CRISPLD2 MYL12B TRAF3IP2 GFRA4 ADAMTS18 C1orf198 NFIX WNK2 ZNF423 PSAT1 MXRA7 B4GALNT3 GNA11 GRSF1 SNUPN CEACAM1 NUDT14 GPSM2 INSYN2A SCARF2 SETD2 SEC14L1 RNF112 FAM222A ZFP64 TLE1 DAGLB CNST BFSP1 GALNT2 AFF4 BRD1 FNDC3B NFATC1 LRRC49 PCSK6 NFATC2 SNRNP35 ZDHHC11 FZD2 SNN ISM2 TGFBR2 CPXM2 ATP6V0A4 CUX2 GPSM1 CYB5A RCL1 ALPP DDX6 HDLBP MRFAP1 NOSIP GNAL MAGEF1 MGA CDC42EP2 ANO7 VPS53 STXBP1 RELT C19orf33 ZDHHC14 VAC14 REEP3 E2F3 OPTC DISP3 KATNIP TG PROSER2 SLC28A1 VAV2 TNS1 BMS1 POU2F1 WNT7B TGFBR3 ZMIZ1 PPP2R5C HHAT LRSAM1 CXCL17 STK32C SLC2A1 ZC3H4 C19orf12 RNASE8 GSTZ1 P2RY1 TNFSF10 CAMTA1 TMC5 KLHDC4 KAT6A STAT3 NKIRAS1 SHISAL1 FLRT1 PCGF3 JDP2 ACVR1B TRAM2 EPB41L1 CACNA2D2 ZC3HAV1 PRKCZ KAT6B PRELID2 KSR2 CLIC4 TPCN2 SLC30A5 ZNF32 LYL1 TNFRSF19 MYOM3 PDPN RTN4 TSC2 SLC7A2 PIN1 MAF SGO1 TSPYL5 HAS2 RPS6KA2 ANKRD53 A3GALT2 INPP5B MYO1D CALML6 ARHGEF10 BRICD5 SLC43A2 SLC39A10 OLFM1 TRA2A MOGAT2 ALX4 MICAL2 SEPTIN10 F13A1 ARK2C TATDN2 UVRAG GJA3 MYL10 ENO1 UBASH3B SLC35D4 GSPT1 PBX3 PARP12 MOB2 EDEM3 TNS3 BCL2L1 MIMS2 TCF7L2 ARHGAP5 DNASE1L2 ITSN1 CS GRB10 XRCC3 DSCAML1 URM1 CDKN2AIP SORL1 RGS7 POLR3H GRXCR1 FBXO31 CMKLR1 ACTN1 PCM1 COL6A1 ZFAND3 RGS12 THRB CXCR5 TPST1 ZMIZ2 LACTB RYBP CPT1C EDAR COLGALT1 CDC14B TRIM8 EXTL1 SUGCT DERL3 KLLN CTBP2 SFMBT1 MIA RPTOR TUBD1 ZNF385B FBLN7 NUMBL NRXN2 ACOXL LYZL1 NPBWR1 PLD1 TIFA IL12RB1 PPARGC1B TMEM240 PIM3 USP3 DLX5 MAD1L1 PPP1R3C LASP1 AXIN2 LCOR FBRSL1 ELK3 SETD5 UBAP2 TRAF1 RILPL2 UNC5C DOK2 VWF BEGAIN COG1 TBX5 SRPK2 HCN4 ZNF860 CD59 POU2F2 LHPP HIVEP2 SIK1 NAT10 MBP ING1 AUTS2 IBTK ARHGEF19 CACNA1H CLPTM1 TEF P3H2 SNRPG NIBAN2 NTRK3 AGPAT4 UTRN TBL1XR1 MYO18A SLC7A10 HDAC4 MYO7A PLCE1 TRMT2A BRD3OS PSME4 TOLLIP CAPRIN1 TP53I13 CPAMD8 HSPA8 NCOR2 AKIRIN2 USO1 AEBP2 SBNO1 CA8 KCNK5 SH3RF1 CSPG5 PALLD ARF4 IL4 IRF2BPL PIGZ MTRES1 CREB3L2 SLC17A9 ADPRHL1 SLC45A4 SH3GL1 TCF3 PLEKHG3 IFNK TTLL13 FZR1 TUBGCP6 GLTP KREMEN1 HAO2 ZHX2 FKBP9 SLMAP COX14 SDS SSBP3 PSD4 MRAS TRABD2B GFOD2 TINCR FOXD2 SIM2 PIK3R1 NUP93 CTTN UBE2G1 PDE4B NEDD4 ROR2 COL17A1 SETD1A NAA60 MKX SPSB1 UPF1 ZNF414 UMODL1 SEMA6D ABCA2 SYNE2 ADAMTS17 KCNQ1 RTL6 RUNX2 GPR22
Column: 41467_2020_15020_MOESM3_ESM.xlsx-Archaic-derived-Unnamed_34
Caption: Next, using the chimpanzee samples, we were able to determine for **2**  Supplementary Data 2

Genes (540): IGSF9B SH3GL1 FAM178B SLC43A2 WNT7B OSBPL10 CUX2 SETD5 MOB3B RGS3 PPP1R13B SEC14L1 KCNQ1 FASN TACC2 TBX5 KAZN PCSK2 UNC5C HAS2 SLC12A7 DUSP1 HIVEP2 NFATC2 XRCC1 SH3RF1 RSRP1 CDC42BPB IL17D TBCD NTNG2 CA8 JDP2 RIMBP2 RARS2 KAT6A TTC7B FBXO31 TIFA C11orf16 SCARF1 COLGALT1 GDF1 LASP1 WDHD1 FBLN2 TSPAN17 PTPRG TEF SQSTM1 DCAKD SMPDL3B HDAC4 GSPT1 ZBTB10 SAFB2 FNDC3B FBLN7 ALG1 CARD11 ZNF362 LIMD1 CLPTM1 COG5 ARK2N RSU1 MAD1L1 PALLD ABR NPTN RILPL2 TNS2 SUSD5 EXT2 KSR2 PXK EXTL1 SLMAP APP NCOA3 RPTOR SLC39A14 CPT1C INPP5B CPNE2 ZMIZ1 CD59 CHST11 HDGFL2 STAT3 PC ABCC6 SLC35E4 TBXAS1 ABCA2 CDKN2AIP CBLB UVRAG MRC2 TUBA1C COG1 RFT1 FOXO3 BANP TRABD2B PPIF HERC1 AMZ1 MTRFR GSE1 MGA PPARGC1B NSUN2 TCF7L2 NGEF CTBP2 TTLL11 SLC2A1 PDZRN3 ARHGEF3 AKNA ADAMTS18 ZBTB46 C19orf12 TBC1D22A ZDHHC11 TCFL5 DEAF1 SLC35C1 MED27 MACROD1 SPSB1 SRSF3 HK1 TRAF3IP2 AGO2 CYB5A DISP3 SNUPN SPEN INSR SDC2 MAPK6 PPP1R3C SMYD3 NR1D2 OSBPL5 NAA60 DNAH17 KCNK5 IRAK2 DIDO1 ZFAND3 MORN1 ABTB2 MAP4 CDK5RAP2 PDGFC AFF4 CDK13 ZMYM1 DOK2 C1orf198 TRERF1 KCNB1 PPP1R12A CLEC16A RABGAP1 NEDD4 CLN8 ABCG1 PHRF1 PTPRJ RYBP IQSEC1 FZD2 GALNT2 STRA6 LRP6 LRRK1 MCC BCL2L1 TMEM143 P4HA3 KLF3 ARFGAP1 TGFBR2 NFYC AUTS2 TUBGCP6 PDE4B STARD13 ATRN POU2F2 ZDHHC14 ATXN10 SPTLC2 TRAPPC9 LDLRAD4 PCM1 TTPAL PIK3C2A SUGCT CS COL17A1 ZFHX3 ERC1 GIT1 GRB10 EPB41L1 TCF3 HAS3 HDLBP SCARF2 NOTCH1 TPCN2 TLE1 NIBAN2 APOL3 ATG7 VAC14 RNF38 PTEN ZNF653 CLIC4 NACC2 PLEKHG3 GRK5 SETD2 SEMA4B KIF26A FGFR3 ATP2C2 TUBD1 ZC3H4 NTN1 SLC6A13 FOXN3 CTTN KAT6B CDC14B OLFM2 PPP1R14C THRB HIP1 ADAMTS17 DSCAML1 MRPL28 BCAR1 MDM2 OLFM1 CIC CYTL1 CAMTA1 SNX29 PHYHD1 L3MBTL2 ARHGEF17 GLTP SMARCB1 SRPK2 MYO1F GPSM1 PUM1 POLD3 MYO18A FAIM2 TBL1XR1 RGS12 PPP6R3 NTRK3 HHAT CMKLR1 PRDM16 SLC36A1 DAPK2 RCL1 GPR176 TRPS1 TSPAN5 PRTG AGAP1 CPEB1 CACNA2D2 MYO7A PIGZ NCOR2 UBTD1 YTHDF2 FAM120B NCK2 DIS3L2 NFIX SFMBT1 PRKCZ LTBP3 PLCE1 ATP2B4 TPO CACHD1 GFOD2 TRA2A MKX COL11A2 BOK RTN4 MYOM3 WSCD2 NUDT14 ZNF385B WDR20 SLC29A1 RAB7A RORA SEZ6L SDS TMEM240 TIAM2 ZBTB16 ZNF385D CGNL1 SH2B3 SYNM PDE4D NMT2 FARP1 GAS7 NOSIP MXRA7 EP300 PPARA ANKRD6 MRAS GPT2 SMOC2 CTDSPL2 UBASH3B LSP1 ALDH3B2 NUP93 TOLLIP GPRC5C AOPEP DAGLB LMAN2L RAP1GAP2 DAG1 ROR2 RPRD2 P3H2 TAF5 NEO1 ZHX2 CALD1 ZNF701 STK39 MORC2 ANO7 GLI2 SORL1 CD82 BEGAIN ZC3HAV1 FMOD BCR AGPAT4 E2F2 ACSL1 UBE2L3 DCAF5 PBX3 SUN2 ARHGAP10 SLC27A4 FBXW4 VAV2 DNASE1L2 ZMYND8 KDM4B PCNT SLC6A20 DCP1A FAM20B ZNF827 GNA11 SLC17A9 SOCS3 C19orf33 TGFBR3 XRCC3 RAPH1 NKD2 SNRNP35 MTA1 ATP10A IBTK STK32C RGS19 SUFU TNFRSF8 KCNMA1 CLMP MAST3 FANCC SEPTIN10 RPS6KA2 NDRG2 FAM222A CALN1 CUBN SDK2 WNK2 ACVR1B COL27A1 KCTD5 MTRES1 FAM53B PPRC1 ANKRD11 CALML6 BRD1 CAPZB PDPN PSME4 HAUS8 HNRNPUL1 TMCO6 GNB1L LDLRAD3 CNST MYO15B USP10 TNS3 GSG1L CEP192 ACAN CSPG5 TPCN1 ZDHHC7 VPS53 PODN DIP2C GRSF1 BMPR1A SPDEF ACOT11 DRC8 TBC1D24 RHOBTB3 SBNO1 RASGRP2 VGLL4 WDR5 SLC7A2 A1CF CREB3L2 ANAPC16 KLHDC4 NELFA TG TRAF1 GPR161 APBB2 NFATC1 RHOD MYO1D RNPEPL1 SIM2 PTCH1 ZMIZ2 PDE7B PCGF3 RPH3AL SLC28A1 PPP2R5C PFKP DDX6 TNFRSF19 TRARG1 IHO1 DGKB PLXNA4 ANKH POU2F1 MOB2 IL6R CXCR5 SYNE2 SSBP3 FRMD4B NREP HSPA12A BMS1 CSMD1 TMEM184B ARHGEF19 BOD1 PIEZO1 UBE2K BAIAP2L1 LHPP RGS7 SORCS2 COX14 PXDN ZFP64 TXNDC15 PCSK6 FZR1 ACOXL MOGAT2 JMJD1C PRKCA KIF26B ANXA11 SLC35D4 MICAL2 SOX6 UMODL1 ANKRD53 KREMEN1 ARHGEF10 GJA3 MAB21L4 MEGF11 HNRNPM ZSWIM8 GRIK4 ME3 MACROD2 PACSIN2 MYRF LCOR ATXN2 IL4I1 PLD1 SLC7A1 GNAL PIK3R2 ZNF430
Column: 41467_2020_15020_MOESM3_ESM.xlsx-Archaic-derived-Unnamed_35
Caption: Next, using the chimpanzee samples, we were able to determine for **2**  Supplementary Data 2

Genes (77): ZNF487 ZNF598 GP1BA ASTL HOXC10 SLC9D1 RECK KCNT1 SERPINB9 TMEM38A IMP3 SMARCD3 PRMT9 C1orf159 CYP11B2 GRK6 NFAT5 UBE3B PDXK CAMKK2 CD7 NBL1 STK25 DYNC2I2 THRB ABLIM2 KRT15 LDLRAD4 USP31 GALNT11 THOP1 USE1 PRR15L PPARA MCM5 ATP1A4 SIN3B SEPHS1 PATJ ATP6V0A1 ASPG PCIF1 CTBP2 CCN4 MYH11 MYH3 TRAPPC10 FAF2 YLPM1 SIRT1 FBXO10 C1QTNF4 ARHGEF18 SHOC2 CYP1A1 GAL3ST2 PSPN CPED1 GSS PRDM15 FER1L5 CNNM2 CUL9 TNRC18 OCLN HPS1 RAD50 CCDC78 TOLLIP GPRC5B SNRNP70 PRKCD ALPL PTPRF MAP3K6 POU6F1 LRRFIP1
Column: 41467_2020_15020_MOESM3_ESM.xlsx-Neanderthal-derived-Unnamed_25
Caption: Next, using the chimpanzee samples, we were able to determine for **2**  Supplementary Data 2

Genes (312): CLIP1 SCUBE1 LAMA1 DPP7 ZNF808 CAMK1D ATXN1 H6PD SLCO2B1 PRKCD TP53BP1 MGRN1 ATP1A4 LHPP ATP6V0A1 TRAPPC10 YLPM1 RSPO3 NOM1 KAZN AJAP1 EPB41L4B DDX47 REEP2 WNK2 ARFGAP3 RNASEH2A USP31 MCM7 DCAF1 RNF126 KCNG4 RCCD1 NUMB ATP1B1 RAB8A PDXK AGTPBP1 INPP5B AP5Z1 MYH11 DCUN1D2 SNAPC3 SPACDR RECK ABLIM2 NCOR2 HIVEP3 BMPR1A NTRK3 DYNC2I2 RPRD2 GABBR2 PHF2 PDE6A ADAMTS2 RC3H2 CSNK1G2 ZFHX3 SMARCD3 UBE3B SMIM7 KAT2B CTNNBIP1 TPRG1 ZNF143 SNRNP70 FBXL13 DPP9 VHL SCFD1 MUC5B DDX23 FBXO10 OSBPL8 RNF10 RPH3AL RALGPS1 TBCE MACF1 STK32C SIN3B PLK3 FHOD3 CDK5RAP2 FOXK1 BCL2 RCAN1 TENM2 SMAD3 ATP2B4 ALPK3 PIK3CD SLC39A11 NCALD ELAVL1 FAM220A TBC1D9B COMT THRB IPO7 HGFAC PPIL2 OCLN PRRC2B MOK B3GALT5 SPATC1 ATF1 CASZ1 PLCD3 CUL9 DCAF12 GCNT1 SELENOS GALNT11 IRAK2 SHOC2 MCF2L ATP10A VPS13D PATJ IKBKB UVSSA TBCD MCM5 ZNF709 PSMC3 GAL3ST2 WDR45B SMARCA2 PFKP UBE2V2 RPH3A CDC20B PRR15L STK25 ECE1 THOP1 PLBD1 PPP1R1C SRRM2 SHANK2 USP48 PACS2 DOT1L AMHR2 PTPDC1 GTF2F1 RAB3IL1 INTS9 TNRC18 COL18A1 ZFP41 HIP1 PTPRF RGMA ASPG FBXO42 UBR3 ZNF701 PKNOX2 ADCY2 FARS2 PLCB3 ADAM12 ARHGEF18 RNF213 INPP5F CDH2 OSBPL1A FBLIM1 PDLIM5 ACVR1 ATP13A2 FAM135B PDE8A NEK6 FAT2 HIRA RBM6 TBX19 GPR176 MYO1F ITPR3 SLC71A2 PPM1D MICOS10-NBL1 TYW1 TASOR2 RBFA TVP23C-CDRT4 NPIPB7 ASS1 LDLRAD4 OPCML XYLT1 PRKN POLR2A ROBO2 TTLL11 DOCK1 MXD4 WWC2 PAPLN SAFB FBLN5 TAF12 XRCC3 SNX33 NFIA RHEX TRAF3 UTRN MEI1 SYNE2 RAB11FIP3 DESI1 GRB2 TTC39A CHPF2 KANSL1 MKLN1 EHBP1 PPP2R1B SEPHS1 KCNAB2 ZMYND8 GMDS DCAF5 VSIG10 MTOR C2orf42 MYO3B AKAP13 RPS10-NUDT3 TOLLIP PRMT9 TBC1D10B KCNT1 CCN4 EP300 PTK2 NDUFAB1 GPRC5B RNF114 USF3 GLI2 SLC10A6 RPSA2 ALPL PRMT7 KDM5B UNC93B1 IPO5 ABCA3 LDLR SMARCC1 PPP2R2A GREM2 FCN3 ZMIZ1 FER1L5 FBXW5 CPED1 SEMA4D CHRNB1 DENND6B FAF1 PRUNE2 POR EIF3H ABTB2 ARHGAP18 FLOT2 SIPA1L3 MYH7B ITPKC PPM1H VAV2 TSPAN18 FBXO31 RNF220 CTBP2 AHNAK WDR59 RTN3 PACS1 MAGI3 TMEM242 ITGA9 KDM4B ZFR2 WIPF2 MYO9B GPR83 FAM193A EYA2 CHST10 AFF4 CREBRF ETV6 L3MBTL2 PPARA PDE9A POU6F1 SPTY2D1 EIF4E3 ENTREP2 RGMB PARN ARID3A
Column: 41467_2020_15020_MOESM3_ESM.xlsx-Neanderthal-derived-Unnamed_27
Caption: Next, using the chimpanzee samples, we were able to determine for **2**  Supplementary Data 2

Genes (424): UFC1 ATP2B4 SPIN1 MLEC R3HDM4 THUMPD3 EARS2 DOCK1 TNNT3 PTPDC1 PRKCD GP1BA LYRM4 BEGAIN TYW1 MKLN1 PTK2 HNRNPAB SLCO2B1 SOHLH1 SAMD3 RPH3A SSTR2 APH1A DOK7 CCDC159 SLC24A5 PPM1D FSIP1 SAXO5 INHBB RCAN1 DNAH14 ROBO2 R3HDML MRPL19 CSNK1G2 NBL1 GSS NFIA TXNRD2 TMTC4 SMARCC1 WWC1 BRSK2 ANK2 FAM180A NAV1 PSPN PRDX2 BMPR1B KMT5B GSE1 SOX1 C18orf21 RAD54L2 MOK SYNDIG1 RPSA2 SPATS2L PLIN2 GRK6 PDE8A RAB11FIP3 RHOJ CDH6 LDLR TBC1D9B ZMIZ1 SMARCD3 RNF146 RNF220 GALNT12 PICK1 ATP1A4 C1QTNF4 SNCG WSB2 TRMT2A FAAH CTDP1 ADCY6 GLI4 ISX CTBP2 POLN NCOR2 PPM1J BFAR CDKN2B VN1R2 PDCL ROM1 ZNF598 SNRNP70 MAEA SLC16A5 SPON2 EXD2 LONRF2 TBC1D10B NT5DC4 PPP1R14B IMP3 TMEM72 ENAH FAM135B ATL3 GPRC5B ZMYND8 FAF2 GARNL3 COQ8B MACF1 ALDH3B1 DDX47 IGFBP7 ATP6V0A1 MON1A SASH1 FSTL3 ECI2 PROKR2 MAP1LC3B IKBKB FZD8 ZC3H11A LAMA1 GULP1 STK25 NTRK3 DHX32 CCDC78 WNK2 AKAP13 VLDLR MCF2L PITHD1 LDLRAD2 POP5 MLANA LRRFIP1 PRMT9 MARCO CHRM5 CAMKK2 UVSSA TMEM63B PTPRF YDJC VAV3 PCSK6 NPAS3 MATK COCH SEPTIN11 MCM5 PCBP2 EGR1 ZBTB17 APP JDP2 RFLNB GMDS PLXNB2 PRDM15 PCDH10 OSBPL8 EFR3A ZNRF1 SLC26A2 OCLN ATP12A PHYH RRP1 PARD3B WDR87 RAB8A PRRC2B ZNF750 AP5Z1 ZNF414 CDKN2C PHOSPHO1 MAP3K6 TATDN2 XRCC6 RNPS1 SLC15A1 GCNT1 TTC23 IGF1R IQGAP2 DNAJB7 SIRT1 MRPL40 THRB FARP1 SHOC2 PRTG C1orf159 UBIAD1 AP5M1 DUSP4 F2RL3 NEK6 HOXC10 CLIP1 POR ACBD4 BTBD19 RXRA TAF4 FBXO42 MFAP2 RAD50 RECK CCL25 NUDT3 CCDC171 LHPP ZDHHC14 ANKRD49 GPX8 TMEM218 SPSB1 DOC2B CNNM2 THOP1 CD7 POU6F1 SEC61A1 NFAT5 ATXN2L RHBDD2 CHSY1 LMO2 SET GAL3ST3 OR4C12 PATJ YES1 ALPL PRKN ABLIM2 WDR83 FN3KRP TTBK1 ZNF701 KANSL1 PPP1R35 FN1 PPP2R1B FADS3 ZNF709 SPOCD1 SEMA4D NMNAT1 UTP23 RNF213 ATP5F1D FRRS1L ETV4 PTGR3 ARMC10 DOT1L L3MBTL2 FBXL6 SNX20 ASTL CYP11B2 PROK2 CTDSPL H2AJ RAF1 UEVLD TNFAIP6 C19orf44 KLHL24 PRKDC CHTF18 KAZN FOXF1 MVK TNRC18 CUL3 VAV2 XPC COQ5 KRT15 GRAMD1B PRR15L C20orf203 DLX4 TTC39A CNDP2 PIK3C3 L1TD1 HMBOX1 ARID4B PDE4D SF3B5 FER1L5 ZNF487 BLZF1 SERPINB9 FAM20A DNAJB6 RAB3GAP2 ASB13 CFAP46 ACVR1 MAGI3 ATP6V1A GALNT11 SCT AFF1 IRAK2 PRKCA ENTPD4 H2AC21 HSD11B1L TSPAN18 METAP2 CDRT4 CADM2 NSMCE3 WDTC1 JARID2 KCNAB2 ALPK3 ELF2 TEX22 FAM220A SLC9D1 UBR3 LDLRAD4 TPRG1 PCIF1 ANGPTL2 MAP1A IKZF1 CDC6 EVC2 CCN4 CERKL CALM3 HMCN1 MYH11 STMND1 BCAS3 LRRC30 DLEU7 HDDC3 USE1 C3orf80 SNAI1 MYH3 CPED1 SALL4 HPS1 ABCC6 KCNT1 CYP1A1 ANKRD9 TRAPPC10 PPIL2 USP31 PRMT7 ZFYVE21 PPP2R2A SHANK2 SYNE2 SERPINB5 TMPRSS12 ADCY2 PP2D1 PPARA CNTLN EXOSC4 HS3ST1 SLC6A3 GREM2 IQCH HIVEP3 SPEN NR3C2 H2BC26 GPC1 FUBP3 CDH2 FBXO10 NEU4 SP5 ZBTB4 CTSE PRSS41 INPP5B ACOX3 GPR27 CCNY PFKP TAF1C NADSYN1 LRRC27 INPP5F SPI1 TBX19 B3GALT5 ITSN1 SLC35G6 FBLN5 BMPR1A GDF9 SALL3 FAM193A PRR3 RAPH1 NUMB YLPM1 TMEM38A VPS13A TOLLIP MICAL2
Column: 41467_2020_15020_MOESM3_ESM.xlsx-Neanderthal-derived-Unnamed_30
Caption: Next, using the chimpanzee samples, we were able to determine for **2**  Supplementary Data 2

Genes (422): ARFGAP3 CHRNB1 PDE8A RSPO3 PIK3CD NEU4 CUL9 VSIG10 RBFA TBC1D10B TRAPPC10 WIPF2 SAMD5 GPR83 EP300 AS3MT PDXK AGTPBP1 HIP1 WDR59 FCN3 TMEM242 NOM1 POLR3C NSUN4 FBXO42 CPZ PPIL2 TPRG1 PKD1 DUSP2 ZFR2 ADAMTS9 FBXO10 USP44 ADAM12 ZNF701 HIVEP3 TMEM200A SLC25A24 MMRN2 TSHZ1 PACS1 FAM220A DOCK1 PFKP RNF126 GCFC2 DUSP6 FOXL1 PPARA OSBPL8 ASS1 PARN ARID3A SLC34A1 CDH2 SCUBE1 CREM ADCYAP1 HIGD2A PPM1D YLPM1 PRR15L EXOC5 AJAP1 TP53BP1 REEP2 GCNT1 TAF12 SELENOS ZNF335 RAB3IL1 TMEM40 ZMIZ1 R3HCC1L RCAN1 CABYR MAN2B1 RAB8A CACNB3 MB CTBP2 SCO1 SYNGR3 UBE3B FAT2 GMDS LAMA1 RPH3AL C2CD2 ZNF143 B3GALT5 FOXB2 KCNG4 PTPRF AFF4 SHOC2 VPS13D MEI1 DIPK1C FBLN5 PTPDC1 ZNF706 RPH3A USF3 SEPHS1 ALKBH7 SCGB1A1 CYYR1 PAPLN SECTM1 EHBP1 ASPG L3MBTL2 FANK1 NALCN ADCY2 ARHGAP18 FAM180B ATXN1 BTBD3 ARHGAP28 FAM135B PITRM1 TRIML1 TMEM63A RFLNA EN1 SNRNP70 NFIA IL12A MCM5 GALNT1 PSMA7 SPTY2D1 XRCC3 PSMC3 RBM43 TOLLIP DESI1 TM2D3 CHPF2 FLOT2 MAGI3 PRKN PER1 QTGAL RCCD1 SERPINB9 RECK VPS53 CREBRF ITPR3 TVP23C-CDRT4 STK25 KLF2 TEX29 SLC39A11 ZFP41 GINS2 LHPP ANGPTL2 PLCB3 GJD4 OPLAH ICOS ZMYND8 TNRC18 PHRF1 MCF2L WNK2 SMARCC1 QKI OCLN PPM1H FBLIM1 FBXW5 FOXK1 NEK6 ADAMTS2 LSP1 RGMB GNL1 ZFHX3 DCAF5 RALGPS1 TMEM53 PRRC2B USP48 CHRM5 ARHGEF18 FHOD3 MYO9B TSPAN18 PTP4A2 MGRN1 EYA2 TAFA3 SRRM2 RNF10 SYNE2 CLIP1 THRB GML ALPK3 MICOS13 ZFP64 AMHR2 DOCK9 CASZ1 ZNF808 GMCL2 HGFAC SV2C FABP6 CDK5RAP2 MUC5B PDE6A KANK4 TBCE EVA1A GLI2 RALB FMN2 EIF3H VHL CBX7 MOK LPCAT1 RNF213 AP5Z1 GRB2 RBM6 RBX1 PKNOX2 LDLRAD4 FBXO31 TTLL11 IPO7 MYO3B LRRC1 COL18A1 SIN3B ABLIM2 SLC20A1 MYO1F POR UBE3C ITPKC TENM2 PLBD1 NCALD KCNH5 THOP1 ZNF536 FBP2 ATP13A2 POU6F1 KANSL1 TIPE1 PRUNE2 ANAPC5 EGFL8 CNIH3 RPRD2 ALPL KCNAB2 NEDD4 NCOR2 TRIM11 MKLN1 HIRA PRMT9 MACF1 TECPR2 AKAP13 IKBKB LAX1 DEPP1 DBH WDR5 DYNC2I2 DCAF12 NDUFAB1 STK32C TTC39A ATPSCKMT MEOX1 IPO5 GPR176 MTOR GABBR2 H2AC20 DYNLT4 GALNT11 INPP5B PDLIM5 SMIM7 APOLD1 INPP5F HAGHL PPP2R1B RPSA2 ITGA9 UTRN FER1L5 KCTD2 ELAVL1 LARP7 SMAD3 KAZN CCPG1 SNX33 PHF2 FBXL13 CSNK1G2 KDM5B COMMD7 ACAA2 CCN4 CRMP1 IRAK2 PDE9A CPED1 PRLH TASOR2 KCNT1 TK2 CTNNBIP1 DNAJB8 KCTD18 ABCA8 BMP7 DCUN1D2 H6PD ACVR1 RPS10 NTRK3 WDR45B USP47 TRAF3 OPCML ATP1B1 CABP1 BCL2 NRN1 GPRC5B SPACDR DOCK10 UBR3 NFATC1 SCFD1 CAAP1 PACS2 SEMA4D MCM9 PPDPFL PRKCD SLC10A6 FAM193A DCAF1 ATP1A4 RNF114 INTS9 SMARCD3 CSTB CHST10 SLC71A2 RAB11FIP3 KAT2B HOXC11 SPMIP7 SMARCA2 CBARP ATP2B4 BRD10 PTK2 NIT1 FITM2 WWC2 FAF1 EIF4E3 RAPGEF2 USP31 C11orf24 LDLR MYH7B RGMA SNAPC3 RTN3 EPB41L4B SEMA6D ITSN1 POLR2A DENND6B ATF1 CHCT1 AVPR1B ETV6 UVSSA PRMT7 C2orf42 GAL3ST2 KDM4B RNASEH2A KRT19 SLCO2B1 TBC1D9B GP1BA ATP6V0A1 GLRX3 HNRNPF ABI2 DPP7 UBE2V2 CYLD NAT10 ENTREP2 UNC93B1 PLCD3 ZNF709
Column: 41467_2020_15020_MOESM3_ESM.xlsx-Neanderthal-derived-Unnamed_32
Caption: Next, using the chimpanzee samples, we were able to determine for **2**  Supplementary Data 2

Genes (427): FITM2 GMDS THUMPD3 ACAA2 KDM5B PATJ SMARCA2 L1TD1 SNRNP70 KAT2B EVA1A ATP2B4 MLEC WDR45B SELENOS PPARA ABLIM2 CREBRF AVPR1B ENAH ADAMTS2 SLC15A1 ASPG ASTL SNAPC3 PLCB3 TMEM242 PIK3CD RPH3A XRCC3 HS3ST1 INHBB CDH6 ALPK3 MTOR VPS13D PPM1D MICAL2 ICOS TVP23C-CDRT4 EN1 NSMCE3 GPR83 CNTLN TTLL11 UNC93B1 MCF2L JDP2 IKZF1 PPIL2 FADS3 FAM193A DESI1 SLCO2B1 MEOX1 TMEM72 PTPDC1 PRUNE2 KLHL24 APOLD1 ATXN1 ZC3H11A ASS1 METAP2 DNAJB8 WSB2 TBC1D10B DUSP4 CYYR1 RAB3GAP2 CRMP1 KLF2 FAM20A GSE1 GALNT11 INPP5B OPLAH MAGI3 SERPINB9 MCM5 NCOR2 SLC6A3 SIRT1 TNNT3 RSPO3 GREM2 GLI2 SASH1 PSPN ZMYND8 HAGHL ACVR1 ANK2 RBX1 RBM6 SEMA4D BEGAIN PRKN MKLN1 KCNAB2 PROKR2 DCAF1 FAF2 ZNF487 RNF114 ADCYAP1 NFIA PFKP ANKRD9 MYO3B EIF4E3 SIN3B MOK PCIF1 TPRG1 SHANK2 LDLR NFATC1 ITSN1 PDXK CUL3 ADCY2 NUMB PPM1H CLIP1 RBM43 PDE8A FBXL13 NTRK3 TRAPPC10 USP48 HGFAC IPO5 HIRA ZNF598 ZNF414 EGFL8 CSTB RNF126 DUSP6 ISX FOXK1 RNF213 CPED1 GLI4 AFF4 RAPGEF2 GPX8 ZNF709 HOXC10 BMP7 SALL4 SALL3 H2AC21 PHF2 C2orf42 SHOC2 TTC39A MYH11 THRB CHRNB1 CHST10 PIK3C3 KCNT1 JARID2 PDE9A ARHGAP18 ECI2 SMAD3 POLR2A MATK FRRS1L MYH3 FAF1 PLCD3 TAF12 WNK2 CUL9 PAPLN ZNF536 RCCD1 PRKCD L3MBTL2 SEPHS1 ELAVL1 CBX7 RECK PKNOX2 CTBP2 MACF1 DNAH14 ATP6V0A1 CPZ EYA2 PLBD1 NEU4 FAM135B SNX33 ZFHX3 LAMA1 IRAK2 SLC16A5 LHPP SPTY2D1 RPRD2 GALNT1 TSPAN18 TAF4 AKAP13 AMHR2 ZNF701 NDUFAB1 TAFA3 ANGPTL2 TOLLIP C11orf24 RAPH1 UVSSA RXRA MAN2B1 NOM1 GP1BA SLC71A2 LRRC30 POP5 GPC1 BCL2 MYH7B UBE3B CHRM5 OCLN NPAS3 SLC25A24 GMCL2 SPATS2L IPO7 PDE6A PDLIM5 SYNE2 DIPK1C POR LDLRAD4 DPP7 GAL3ST2 ARHGEF18 RPSA2 SLC10A6 ATF1 HSD11B1L PCSK6 NRN1 PRTG RAB8A PPP2R1B CD7 INPP5F USF3 TYW1 NBL1 CACNB3 GABBR2 TNRC18 KAZN STK25 TMEM200A TBC1D9B PACS1 GNL1 ITPKC DYNC2I2 PPP2R2A MYO9B ARFGAP3 HIP1 DNAJB6 GPRC5B C20orf203 CBARP WWC2 FBLIM1 EIF3H DCAF12 ZMIZ1 RGMB BTBD3 DCUN1D2 HIVEP3 ATP1A4 CABYR GRK6 RCAN1 CDH2 PSMC3 ARID3A MMRN2 ATP1B1 RAD50 CCNY H6PD POU6F1 TBCE CCPG1 ITPR3 DCAF5 PTPRF CYP11B2 KCNG4 VAV2 THOP1 SLC39A11 NCALD FBLN5 ALPL IQGAP2 MEI1 SEMA6D SCFD1 PRKCA RAB11FIP3 SCT PARN RNF220 B3GALT5 CSNK1G2 PTP4A2 ZNF750 FANK1 RTN3 UBR3 TBX19 RPS10 MRPL19 PICK1 EP300 RGMA GCNT1 PRDM15 DENND6B ADAM12 PRMT7 ITGA9 TASOR2 KCNH5 FAM220A DOT1L FBXO42 FZD8 GLRX3 LRRFIP1 REEP2 PLIN2 MLANA IKBKB ZNF808 DYNLT4 DOC2B PRRC2B CAMKK2 WWC1 PDE4D SPIN1 KANSL1 TRIM11 INTS9 WDR59 FBXO10 TEX22 PRR15L SPACDR SCGB1A1 UFC1 RAF1 FAT2 KRT19 AGTPBP1 NT5DC4 OSBPL8 SMARCC1 CYLD C1orf159 PTK2 TEX29 MUC5B C1QTNF4 CCN4 WIPF2 FAAH ATXN2L TMTC4 GULP1 FLOT2 SMARCD3 UBE2V2 ENTPD4 TSHZ1 PRMT9 EXOC5 CTNNBIP1 YLPM1 GRB2 FHOD3 CYP1A1 FBXO31 IL12A MFAP2 FER1L5 DLX4 RNASEH2A GPR176 AJAP1 QKI SMIM7 FOXB2 FCN3 STK32C RNF10 CNNM2 NAT10 USP31 NEK6 VHL TP53BP1 HPS1 DOCK1 VPS53 SRRM2 UTRN
Column: 41467_2020_15020_MOESM3_ESM.xlsx-Neanderthal-derived-Unnamed_34
Caption: Next, using the chimpanzee samples, we were able to determine for **2**  Supplementary Data 2

Genes (311): PRMT7 RSPO3 GRB2 OPCML TAF12 NUMB CAMKK2 ASS1 PACS1 ABTB2 SMARCD3 FBLIM1 PTK2 GPRC5B ALPK3 USP48 USF3 SAFB GMDS SPTY2D1 KAT2B POU6F1 ASPG REEP2 RPH3AL KCNT1 TRAF3 SRRM2 ZNF701 EIF4E3 TBCD RCCD1 FOXK1 CNNM2 B3GALT5 CUL9 MKLN1 CTNNBIP1 RC3H2 TPRG1 FHOD3 USP31 SMARCC1 TASOR2 HGFAC EIF3H UVSSA NTRK3 FBLN5 PSMC3 UBR3 RECK MYO3B NCALD UBE3B HIP1 PFKP MYO1F PATJ SNAPC3 HOXC10 NFIA BMPR1A IRAK2 PCIF1 RAB8A KANSL1 LDLRAD4 OSBPL8 CCN4 PLBD1 DESI1 MUC5B PTPRF GLI2 HIVEP3 MYH11 PLCB3 MEI1 POLR2A RNASEH2A PDLIM5 IPO5 ARID3A SCFD1 DDX23 FAF2 SHOC2 WNK2 SPACDR MAGI3 ZNF487 PDE6A PRR15L ZMYND8 PPARA TNRC18 CHST10 SEPHS1 KDM5B RTN3 INPP5F KCNG4 VSIG10 ACVR1 MOK XRCC3 ETV6 CDK5RAP2 CSNK1G2 DOCK1 TTLL11 ATXN1 NCOR2 DCAF1 FAM193A CTBP2 PARN CYP11B2 SHANK2 IPO7 ATP6V0A1 SIPA1L3 SLCO2B1 CDH2 XYLT1 ITPR3 MYH3 TOLLIP AMHR2 ATF1 H6PD ABLIM2 DYNC2I2 RAD50 NEK6 ZFR2 ATP1B1 ZMIZ1 UTRN DCAF12 TTC39A ATP10A NDUFAB1 DPP7 ARFGAP3 WDR59 CDC20B PRKN LDLR CPED1 PRRC2B RGMB FARS2 TYW1 RPH3A WDR45B FAM220A HPS1 OCLN ROBO2 TBX19 FBXO31 TVP23C-CDRT4 PRKCD FAM135B PPM1H SNRNP70 STK32C GAL3ST2 ITGA9 TMEM242 RNF213 IKBKB ABCA3 ATP13A2 INPP5B CASZ1 SPATC1 TSPAN18 CYP1A1 PIK3CD LHPP MCF2L RAB3IL1 C1QTNF4 CAMK1D FAT2 UNC93B1 RNF220 GPR83 ASTL SIN3B TP53BP1 VPS13D FBXO10 PRMT9 BCL2 GABBR2 GREM2 MTOR YLPM1 MGRN1 KAZN AGTPBP1 CD7 PHF2 RALGPS1 PKNOX2 RGMA TRAPPC10 GPR176 LRRFIP1 PDXK OSBPL1A POR DOT1L SLC71A2 WIPF2 PPIL2 KDM4B ZFHX3 FER1L5 RNF114 NPIPB7 SLC10A6 FAF1 PPP2R2A KCNAB2 STK25 RBM6 AHNAK PTPDC1 PDE8A GALNT11 EP300 TBC1D9B SELENOS ELAVL1 SIRT1 RPRD2 NFAT5 UBE2V2 VHL RNF10 PPP2R1B DENND6B PAPLN COL18A1 NOM1 ADAMTS2 LAMA1 HIRA SMAD3 ATP2B4 SLC39A11 VAV2 RNF126 AFF4 ITPKC DCAF5 AJAP1 EHBP1 AKAP13 GCNT1 PACS2 FBXL13 EYA2 ARHGEF18 L3MBTL2 RHEX ZNF808 THRB GRK6 SEMA4D FBXO42 ZFP41 RPS10-NUDT3 EPB41L4B ARHGAP18 C2orf42 PLCD3 C1orf159 PRUNE2 INTS9 ZNF709 PRDM15 RCAN1 ECE1 SMARCA2 GP1BA DDX47 TENM2 FLOT2 MACF1 COMT PPP1R1C ATP1A4 PDE9A RAB11FIP3 SYNE2 THOP1 CHRNB1 PPM1D CREBRF ENTREP2 MCM5 ADCY2 TBCE ALPL ADAM12
Column: 41467_2020_15020_MOESM3_ESM.xlsx-Neanderthal-derived-Unnamed_35
Caption: Next, using the chimpanzee samples, we were able to determine for **2**  Supplementary Data 2

Paper: PMC7055320 (part 2 of 4)
